Paper: PMC6272870
Gene lists read by software from the paper's tables and supplementary files (Rummagene). Names were converted to human gene symbols, whatever the organism studied; row order is not kept.

Column: molecules-21-00322.nxml--Gene_Name
Caption: Primer sequences (Invitrogen Corporation, Shanghai, China) and optimal PCR annealing temperatures are listed in **Table 3**  Forward and reverse primer sequences, annealing temperature and product size for different genesIL6STReverseAPPTFTLR2MMETfR1CHCHD2GLG1THBS1EHD2CYP1B1TfR2IL6STAT3FerritinHAMPβ-actin
Genes (92): ACAD9, ACO1, AHCYL1, AK6, ALDOC, APLP2, APP, ATP6V1H, BCAR1, CCN1, CD44, CD63, CDCP1, CDK4, CHCHD2, CPD, CSDE1, CSF1, CSNK1A1, CSTF3, CTSC, CYP1B1, CYP51A1, DCBLD2, DDX5, DNAJA1, ECI1, EHD2, ELAC2, EPHA2, F3, FAHD1, GBP1, GLG1, GNAI3, GOLPH3, GOLT1B, GPX1, GPX8, H1-10, H1-2, H4C1, HEXA, HMGA2, ICAM1, IDH3G, IFIT1, IL6ST, ISG15, KPNA2, LAMP1, MAP2K3, MAT2A, MME, MT2A, NCDN, NCLN, NOLC1, NPC1, NPR3, NRP1, NUTF2, PFN2, PSAP, PYCARD, RALB, RBM39, RPN2, RPS6KA1, RTN3, SELENBP1, SERPINB2, SH3GLB1, SLC38A1, SLC38A2, SLC3A2, SOD2, SRI, STAT2, SULT1A3, TF, TFB2M, TGM2, THBS1, TK1, TLR2, TOP1, TPBG, TPMT, TRIP12, UPP1, VASN

Column: molecules-21-00322.nxml--Gene
Genes (13): APP, CHCHD2, CYP1B1, EHD2, GLG1, HAMP, IL6, IL6ST, MME, STAT3, TF, THBS1, TLR2
